Paper: PMC8961561
Source: Rummagene, which extracts columns of genes from supplementary tables. Genes are given as human symbols even where the study used another organism, and not in the table's order.

Column: biomolecules-12-00178.nxml--PDB_Chain
Caption: Figure 1 presents the arrays for both sides for each of the cases, and **Table 2**  Candidate fragments identified by PEPscan. For each protein, we report the positions that can be considered as positive in the membrane (x:y–z meaning line x, columns y to z), and the corresponding amino acid sequence, in which MOFs are in bold. Fragments at the 3D interface are labeled using a *. Protein fragments for which no 3D coordinates are available are labeled as “no 3D”TGFR2TGFβ3NGALCTLA4EPOEPOR
Genes (5): CTLA4 EPOR NCF2 TGFB3 TIMP1
